Paper: PMC6854449
Source: Rummagene, which extracts columns of genes from supplementary tables. Genes are given as human symbols even where the study used another organism, and not in the table's order.

Column: main.nxml--Proteins
Caption: coordinate these cell fate decisions by controlling distinct substrates or ubiquitin modifications (summarized in **Table 1**)  Ubiquitin system-related proteins with dual roles in autophagy and cell deathXIAPBRUCELUBACOTULINTRAF6OPTINEURINBCL-2BAX
Genes (5): BAX, BIRC6, OTULIN, TRAF6, XIAP
